Paper: PMC12165036
Source: Rummagene, which extracts columns of genes from supplementary tables. Genes are given as human symbols even where the study used another organism, and not in the table's order.

Column: ADVS-12-2416360-s004.xlsx-Sheet1-Gene_Name
Genes (691): ABCA12 ABCB7 ABL2 ABR ABTB2 ACAA1 ACACA ACO1 ACOX3 ACP2 ACSF2 ACSS2 ACTL8 ACTR1B ACTR8 ACYP1 ADARB1 ADO AFF4 AGFG2 AGMAT AHCYL1 AHCYL2 AIP AKAP1 AKAP13 AKR1B1 AKR7A2 ALDH1A3 ALDH3A1 ALDH4A1 ALPK2 ANAPC10 ANAPC2 ANAPC4 ANKHD1 ANKLE2 ANKMY2 ANTXR1 AP1S1 ARFGAP1 ARFGEF1 ARFGEF2 ARFIP2 ARHGAP18 ARHGEF12 ARHGEF16 ARHGEF7 ARID1A ARIH1 ARL2 ARL6IP4 ARPC1A ASAP2 ASCC1 ATE1 ATG16L1 ATRX B2M BABAM1 BCAS2 BCKDK BET1 BIN1 BRAT1 C1QBP C3 C5orf22 C9orf78 CALCOCO2 CALD1 CALU CAMSAP2 CASP4 CASP7 CAST CAVIN3 CBFB CBL CCDC167 CCDC22 CCDC25 CCDC50 CCNA2 CCNB2 CCPG1 CD2AP CD46 CD59 CD70 CDC23 CDC25B CDC42BPB CDC42EP1 CDC6 CDCA5 CDK16 CDT1 CEBPB CEMIP2 CHAC2 CHEK1 CHMP1B CHTF18 CKAP2 CKS1B CLASRP CLNS1A CLU CMBL CNNM3 CNOT11 CNOT3 CNPY3 CORO1B COX6A1 CPNE8 CRIP2 CRK CTDP1 CTDSPL2 CTSL CUL3 CUL5 CUTA CWC15 CWC22 CWF19L2 CXADR CXXC1 CXorf38 CYB5R1 DAGLB DBI DBR1 DCAF1 DDX51 DEGS1 DHCR24 DHPS DHRS7 DHRS7B DIAPH3 DIRAS2 DMD DNAAF5 DNAJB2 DNAJB4 DNAJC8 DNMBP DPH2 DPM3 DPYSL3 DTX3L DUSP12 DYNLL1 DYNLT1 DYNLT3 DYSF EAPP EBAG9 EBP ECHDC1 ECI1 ECT2 EDC4 EDEM3 EEA1 EEF1A2 EIF1AD EIF2B5 EIF4E2 EMC4 EML4 ENPP1 ENSA EPB41 EPS15L1 ERBIN ERGIC2 ERLEC1 ESF1 ETFDH ETNK1 EXOC6B EYA4 F11R FABP3 FADS1 FAHD2A FAM107B FAM114A1 FAM234B FAM91A1 FANCD2 FASTKD2 FAT3 FHIP2A FHL1 FIBP FKBP15 FMR1 FPGS FSTL1 FTH1 GAA GABPA GALE GBP1 GCAT GCC2 GCDH GDF15 GFM1 GGH GINS2 GMDS GMPR2 GNB2 GOLGA7 GOLIM4 GPHN GPN3 GPNMB GPX1 GRIA3 GSTM3 GSTT2B GSTZ1 GTF2H2 GTF2H3 GTPBP6 H1-1 H2AC21 HACL1 HAUS2 HBA2 HBD HCCS HECTD1 HERC2 HIC2 HIGD1A HMG20B HMGCS1 HPD HPF1 HSD17B11 HSD17B8 HSPA13 HSPA1L HSPA2 ICAM1 ICMT ID3 IFI16 IFIH1 IFRD1 IGBP1 IGF2BP2 IGFBP7 IMPA1 IMPA2 INO80C INTS4 IREB2 IRF2BP1 ISCA1 ISG20 ISOC2 ITCH ITGA6 ITIH3 ITIH4 ITPR1 ITPR3 ITPRID2 ITPRIP KCNAB2 KCTD9 KDSR KGD4 KIF2C KIN KLC2 KLF5 KLHL4 KMT2A KRT15 KRT36 KYAT3 L1CAM LACTB LAMC1 LGALS8 LIMS1 LIN9 LMAN2L LRR1 LRRFIP1 LSS LYAR LYPLA2 LZTFL1 MACO1 MAD2L1 MAD2L1BP MAFF MAP4K4 MAPK3 MAPKAPK2 MCM3AP MDN1 ME2 MEAF6 MEAK7 MECP2 MED16 METTL2B MFF MFSD12 MGAT2 MGLL MIA3 MID1 MIX23 MLEC MLF2 MLH1 MOB2 MOCOS MPG MRE11 MRFAP1 MRGBP MRPL12 MRPL16 MRPL22 MRPL58 MRPS24 MRPS28 MSH3 MSRA MTCH2 MTPN MVP MYADM MYL12B MYL6 MYL9 NAA30 NAPG NAPRT NASP NBAS NCKIPSD NCOR1 NCSTN NDC80 NDRG1 NDRG3 NDUFA11 NELFE NEMF NEXN NFE2L2 NFIA NFX1 NHERF1 NIBAN1 NMI NOLC1 NOMO2 NOP53 NPC2 NSFL1C NSRP1 NSUN2 NT5E NUDT15 NUDT16L1 NUDT2 NUDT3 NUP153 NUTF2 OAS3 OAT OBSL1 ORC1 ORC4 ORMDL1 OSBPL10 OSBPL3 OSBPL8 OTUD6B P4HA1 PALM2AKAP2 PARP12 PARP4 PARP9 PARVB PAWR PBXIP1 PC PCK2 PDE1A PDE4D PDIA5 PDPK1 PDXK PDXP PEA15 PFKL PGRMC1 PGRMC2 PHGDH PI4KA PI4KB PICALM PIK3C2A PIK3C3 PIK3R2 PITRM1 PKP2 PLCB3 PLCB4 PLS1 POGLUT1 POGLUT3 POLD2 POLE3 POMK POTEI PPIG PPM1B PPME1 PPP1R12A PPP1R18 PPP3CA PPP4R3A PPP4R3B PRCC PRCP PRKAR1B PRKAR2A PROCR PROSER2 PRPF18 PRPF39 PRSS21 PRSS56 PSMB10 PSMB9 PSMF1 PTGR1 PTOV1 PTPN23 PTPN9 PTPRK PTTG1 PURA PURB PXMP2 PXN QPRT RAB32 RAB43 RAB4A RAB8B RABGEF1 RAD23B RALGAPB RAPGEF2 RBBP6 RBM12B RBM19 RBM23 RBM28 RBM42 RBM5 RCN1 RCOR3 RDH10 RDH13 RER1 RETSAT REXO4 RFTN1 RFX5 RGS10 RIDA RILPL1 RIOK1 RIPOR1 RIT1 RLIM RMDN1 RNASEH1 RNASEH2B RNF25 RNF40 RNF5 RNMT RPL22L1 RPL26 RPL39 RPP25 RPP38 RPS29 RPS6KA1 RREB1 RRN3 RRP7A RSRC2 RTCA SAMD9 SCAMP1 SCARB1 SCD SCYL2 SDCBP SDHA SEC62 SEPTIN8 SERPINB5 SF3B6 SFSWAP SFXN3 SGPP1 SH3BP4 SH3GLB1 SH3PXD2A SH3PXD2B SHKBP1 SLC1A4 SLC27A4 SLC35H1 SLC39A7 SLC4A7 SLC6A6 SLC7A1 SLFN5 SLU7 SMAD5 SMYD3 SNX12 SNX8 SOD1 SPAG5 SPC24 SPC25 SPDL1 SPG21 SPTBN2 SPTLC2 SRA1 SRP9 SRXN1 STAM STAMBPL1 STARD3NL STAT6 STIM1 STK10 STK24 STK3 STK39 STMN2 STRN3 STX18 STX6 STXBP1 STXBP2 SUB1 SUGP1 SUMO3 SUPV3L1 SUSD2 SVIL SYDE1 SZRD1 TAB1 TACC2 TAF15 TAF6 TAF9 TAGLN TAMM41 TAOK1 TARS2 TASOR TBC1D2 TBC1D4 TDP1 TERF2IP TFAP2A TFRC TGM2 THADA THEM6 THYN1 TIMM17A TIMM21 TIMM23 TLN2 TMA16 TMED1 TMED7 TMEM106B TMEM192 TMEM205 TMEM208 TMEM230 TMEM97 TMTC3 TNFSF9 TONSL TOR1B TP53I3 TPM1 TPP2 TRABD TRAPPC4 TRAPPC5 TREX1 TRIM68 TRIP4 TRMT6 TRMT61A TSEN34 TSPYL1 TTC39C TTC9C TTN TUBB3 TUBGCP3 TVP23B TXNDC12 UBE2E2 UBE4A UBE4B UBIAD1 UBL4A UBQLN1 UCHL3 UFM1 UHRF2 UPF2 UPF3B USP1 USP22 USP28 USP36 UTP11 UTP25 UTP3 UXT VAMP7 VAV2 VPS13A VPS26B VPS33A VPS36 VTA1 VTN VWA8 WASF2 WASHC4 WBP4 WDFY1 WDR11 WDR13 WDR45 WDR46 WEE1 WIZ WRNIP1 WTAP YY1 ZC3H14 ZC3H8 ZC3HAV1L ZFAND2A ZFAND5 ZFC3H1 ZFTRAF1 ZMYND11 ZNF384 ZNF512 ZNF598 ZNHIT2

Column: ADVS-12-2416360-s004.xlsx-Sheet2-Gene_Name
Genes (791): A2M AACS ABCC1 ABCD3 ABL2 ABR ABTB2 ACACA ACADSB ACBD5 ACKR3 ACP2 ACSS2 ACTL8 ACTR10 ACTR8 ACY1 ADARB1 ADISSP ADO AFF4 AFG2B AIDA AKAP1 AKAP13 AKAP9 AKR1C3 ALCAM ALDH1A3 ALDH4A1 ALG8 ALPK2 AMOTL2 AMPD2 ANAPC10 ANAPC4 ANKHD1 ANKMY2 ANKRD28 ANKRD52 AP1S1 APOOL APP ARAP1 ARFGAP1 ARFGEF2 ARFIP2 ARHGEF12 ARHGEF16 ARHGEF2 ARHGEF7 ARID4B ARIH1 ARL2 ARL3 ARL6IP4 ARMC6 ASAP2 ASCC1 ASPM ASPSCR1 ATAD2 ATF7IP ATG16L1 ATG3 ATG4B ATP6V0A2 ATP6V1D ATP8B3 AURKB BACE2 BAG3 BAIAP2 BANF1 BCKDHA BCKDK BCS1L BICD2 BID BOLA1 BRK1 BTAF1 BTBD1 BUB1B BUD31 C1orf198 C2orf69 C3 C5orf22 C7orf25 C9orf78 CAP2 CARMIL1 CARS2 CASC3 CAT CBL CBX8 CCDC22 CCN1 CCNB2 CD59 CD63 CDC23 CDC25B CDC6 CDK16 CDK5RAP3 CDK7 CENPB CEP55 CFDP1 CHAC1 CHAC2 CHAF1B CHD1L CHEK1 CHM CHMP1A CHMP1B CHMP2A CHMP7 CHTF18 CIAO1 CIT CLNS1A CLU CMAS CMSS1 CNNM3 COG5 COMMD1 COMMD7 COPG2 COPS4 COX5B COX6A1 CPD CPEB4 CPSF3 CREM CRIPT CTNNAL1 CTNNB1 CTPS2 CUL2 CWC15 CWC27 CXADR CXXC1 CXorf38 CYB5B CYBA DAPK3 DARS2 DBI DCAF13 DCTN6 DCTPP1 DCUN1D1 DDX10 DDX19B DDX41 DEGS1 DHRS1 DHRS4 DHRS7 DHX33 DHX8 DIDO1 DLST DNAJB1 DNAJB12 DNAJB6 DNAJC19 DNAJC5 DNAJC8 DNTTIP2 DPM3 DPP3 DTX3L DUSP1 DUSP3 EARS2 EBP ECHDC1 ECI1 EDEM3 EDIL3 EEA1 EEF1AKMT4 EFHD2 EGLN1 EI24 EIF2B2 EIF2B3 EIF3J EIF4E2 EMC4 EPB41 EPHA2 EPS15L1 ERBIN ERCC2 ESF1 ETNK1 EXOC3 EXOC5 EXOC6B EYA4 EZH2 FABP3 FADS1 FAHD2A FAM234B FANCD2 FASTKD2 FBXO7 FIBP FLAD1 FLT4 FN3K FNBP1 FNBP4 FOXK1 FPGS FSTL1 FUCA2 FUNDC1 FYN GABPA GADD45A GALNT1 GBP1 GCAT GDF15 GGH GID8 GINS2 GINS4 GLO1 GMDS GMNN GMPPA GMPPB GNAI3 GNAS GNB2 GOLGA7 GPHN GPN1 GPNMB GPR180 GSTZ1 GTF2A2 GTF2H1 GTF2H2 GTF3C2 GTF3C5 GTPBP6 GYS1 H4C7 HAGH HAUS2 HAUS5 HAUS6 HAX1 HBA2 HBD HBE1 HDAC1 HDDC2 HEATR5A HEATR5B HECTD1 HECTD3 HELLS HERC1 HERC2 HERC4 HERPUD1 HEXA HIF1A HIGD1A HIKESHI HLA-A HLTF HMG20B HMOX1 HNRNPLL HPF1 HPS3 HSD17B11 HSD17B12 HSD17B8 HSF1 HSPA1B HSPA1L HSPA2 HSPA6 HSPH1 ID3 IER2 IFI16 IFI44 IFIH1 IFRD1 IFT27 IGFBP7 INO80C INTS4 INTS8 IRF2BP1 ISCA1 ISG20 ITGA3 ITGB3BP ITGB5 ITIH3 ITPR1 IVNS1ABP JAK1 JPT1 JUNB KANK1 KANSL2 KCNAB2 KCTD14 KCTD9 KDM1B KIF2A KIF2C KIN KLHL4 KMT2A KNTC1 KRT1 KRT10 KRT2 KRT9 LAGE3 LAMTOR1 LEMD2 LGALS3BP LGALS8 LHPP LLGL1 LMAN2L LNPK LRRFIP2 LSM14B LSM3 LSS LUC7L LZTFL1 MACF1 MAFF MAL2 MALSU1 MAP1S MAP2K7 MAP7D3 MAPK14 MAPK3 MAPKAPK2 MARCKSL1 MARK2 MAVS MCL1 MCM10 MCM3AP MEAF6 MED14 MED15 MED16 MED27 MEPCE METAP2 METTL13 METTL16 METTL2B METTL5 MFF MFN1 MGAT2 MGMT MGST1 MICOS13 MID1 MINK1 MKLN1 MLEC MLH1 MLYCD MOB2 MORF4L1 MORF4L2 MRC2 MRFAP1 MRPL10 MRPL16 MRPL19 MRPL22 MRPL24 MRPL27 MRPL28 MRPL33 MRPL41 MRPL45 MRPS2 MRPS24 MRPS27 MRPS30 MRPS9 MSH3 MSRA MTMR2 MTRR MYCBP2 MYL9 MYO18B MYO6 NAA30 NAA40 NBAS NCAPD3 NCOA3 NCOR1 NDC80 NDRG3 NDUFAF1 NDUFB7 NDUFB9 NECTIN2 NEDD4 NEK7 NEK9 NEMF NEU1 NF1 NFAT5 NFE2L2 NFIB NFKB1 NFX1 NIP7 NIPSNAP1 NMI NOC4L NOMO2 NPTX1 NQO2 NSD2 NSRP1 NTMT1 NUCKS1 NUDCD3 NUDT3 NUF2 NUFIP2 NUP37 NUSAP1 OAT OR1M1 ORC1 ORC4 ORC6 ORMDL1 OSBPL10 OSBPL3 OSMR OVCA2 PAK4 PALM2AKAP2 PALS1 PANK4 PARD3 PARP12 PARP14 PARP9 PBRM1 PBXIP1 PCK2 PCLAF PDCD4 PDPK1 PDS5B PDXK PEG10 PELO PFDN1 PHF23 PHIP PHLDA2 PHLDA3 PI4K2B PIAS1 PICALM PIGG PIK3C2A PIK3C2B PKP2 PKP4 PLCG1 PLOD1 PLS1 PLXNB2 PM20D2 PNKP PNPLA8 POGZ POLD2 POLE3 POLR1A POLR1D POLR1F POLR2G POMP POTEI PPIP5K2 PPL PPM1B PPOX PPP1R18 PPP1R2B PPP1R9B PPP4R1 PPP4R3A PPP4R3B PPT1 PRC1 PREB PREPL PRKAG1 PRKAR2A PRMT7 PRORP PRPF18 PRR12 PRRC2B PRSS21 PSEN1 PSMB9 PSMC2 PSMF1 PSPH PTBP2 PTOV1 PTP4A1 PTPN1 PTPN12 PTPN23 PTPN9 PTPRK PTTG1 PYCR2 PYGB QDPR QRICH1 QSER1 RAB1A RAB32 RAB43 RAB4A RAI14 RALGAPB RB1CC1 RBBP4 RBM15 RBM19 RBM23 RBM42 RBM5 RBMX2 RC3H1 RDH13 REEP4 RER1 RFK RGS10 RHOF RICTOR RILPL1 RIN1 RIOX2 RMDN1 RNASEH1 RND3 RNF149 RNF213 RNF214 RNF40 RPL22L1 RPL26 RPL35A RPL39 RPP38 RPS6KA4 RPUSD2 RRN3 RRP36 RRP7A RSAD2 RTL8B RUSF1 S100A11 SAAL1 SAMD9 SARS2 SBNO1 SCAMP2 SCD SCML2 SCRIB SEC14L1 SEC16A SEC24B SEC62 SEL1L SELENOS SERPINH1 SFSWAP SFXN3 SH3BP4 SH3BP5 SH3GLB1 SHKBP1 SLBP SLC16A1 SLC25A10 SLC25A32 SLC27A4 SLC38A1 SLC39A14 SLC39A7 SLC4A2 SLC4A7 SLC7A1 SLC7A6 SMAD5 SNAPC1 SOD1 SP1 SPAG5 SPC24 SPDL1 SPNS1 SPTLC2 SRA1 SRCAP ST3GAL4 STAM2 STAMBP STAT6 STAU1 STIM2 STK24 STK39 STMN2 STRN STX5 STXBP1 SUGP1 SUN1 SUSD2 SWAP70 TACC1 TACC2 TAF9 TAMM41 TAOK1 TARS2 TASOR TBC1D2 TBC1D23 TBC1D4 TCEAL4 TENT4B TERF2IP TEX264 TFB1M TFIP11 TGOLN2 THADA THAP11 THYN1 TICRR TIMELESS TIMM13 TIMM17A TIMM8A TM9SF1 TMBIM6 TMED7 TMEM106B TMEM164 TMEM208 TMEM41A TMEM65 TMPO TMTC3 TNFAIP2 TNFAIP3 TNFRSF10B TOLLIP TOP3A TOX4 TP53BP1 TP53I3 TPMT TPP2 TRA2B TRABD TRAPPC4 TRAPPC5 TRIM14 TRIM26 TRIP11 TRIR TRMT6 TRMT61A TSPYL1 TTC38 TTC39C TTC9C TUBA4B TUBB3 TUBGCP3 TUT1 TXNDC15 TXNIP U2AF1 UBA52 UBAP2 UBE2G2 UBE2J1 UBE2Q1 UBE2S UBE3A UBE4B UBR2 UHRF2 URGCP USP11 USP15 USP28 USP36 UTP11 UTP23 UTP3 VAC14 VAMP7 VAV2 VCPIP1 VMA21 VPS16 VPS26B VPS33A VPS51 VTA1 VTN VWA5A VWA8 WASF2 WASHC4 WASL WDR36 WDR45 WDR46 WDR59 WDR6 WDR62 WDR73 WEE1 WFS1 WIZ WRNIP1 XPC YIF1B YIPF3 ZC3H8 ZC3HAV1L ZFAND2A ZHX1 ZMYND11 ZNF512 ZNF512B ZNF622 ZNF787 ZNFX1 ZNHIT2

Column: ADVS-12-2416360-s004.xlsx-Sheet3-Gene_Name
Genes (142): ABR ACACA ACP2 ACSS2 ACTL8 ACTR8 ALDH4A1 ANAPC10 ANAPC4 AP1S1 ARFIP2 ARHGEF16 ARHGEF7 ARL2 ARL6IP4 ASCC1 BCKDK C5orf22 CCDC22 CDC23 CDK16 CHAC2 CHEK1 COX6A1 CXXC1 DEGS1 DNAJC8 DPM3 EBP ECHDC1 EIF4E2 EPB41 ERBIN ESF1 ETNK1 FABP3 FAHD2A GABPA GBP1 GCAT GGH GINS2 GMDS GNB2 GOLGA7 GPNMB GSTZ1 GTF2H2 HAUS2 HECTD1 HMG20B HPF1 HSD17B8 HSPA2 ID3 IFIH1 INTS4 ISG20 ITIH3 ITPR1 KCTD9 KIF2C MAPKAPK2 MGAT2 MLEC MLH1 MRPL22 MRPS24 MSRA NBAS NCOR1 NDRG3 NFE2L2 NMI NUDT3 OSBPL10 PARP9 PBXIP1 PCK2 PDPK1 PDXK PICALM PIK3C2A PKP2 PLS1 POLD2 PPM1B PPP4R3A PPP4R3B PRKAR2A PRSS21 PTOV1 PTPN9 PTPRK RAB32 RBM19 RBM42 RBM5 RER1 RGS10 RNASEH1 RPP38 RRP7A SAMD9 SEC62 SFSWAP SH3GLB1 SHKBP1 SLC7A1 SMAD5 SPC24 SRA1 STAT6 STXBP1 TACC2 TASOR TBC1D2 THYN1 TMED7 TMEM106B TP53I3 TPP2 TRABD TRAPPC4 TRAPPC5 TRMT61A TTC9C TUBB3 USP28 USP36 UTP11 VAMP7 VPS26B VPS33A VWA8 WDR45 WDR46 WIZ ZFAND2A ZMYND11 ZNF512 ZNHIT2

Column: ADVS-12-2416360-s001.xlsx-Sheet1-Sequences_of_qPCR_primers
Genes (8): ATF2 ATF4 COPS5 FOXO3 GAPDH HIF1A TFEB TP53
